Paper: PMC7998571
Gene lists read by software from the paper's tables and supplementary files (Rummagene). Names were converted to human gene symbols, whatever the organism studied; row order is not kept.

Column: micromachines-12-00276.nxml--Criteria
Caption: |w˜jr˜ij|=|w˜j(x˜j+−x˜ij)(x˜j+−x˜j−)|, i=1,2,⋯,m, the weighted fuzzy synthetic normalized rating matrix was obtained as shown in **Table 9**  The weighted fuzzy synthetic normalized rating matrixC1C2C3C4C5C6
Genes (5): C5, C4A, C2, C6, C3
